Paper: PMC12297792
Source: Rummagene, which extracts columns of genes from supplementary tables. Genes are given as human symbols even where the study used another organism, and not in the table's order.

Column: 11658_2025_Article_773.nxml-Table_2-HDAC
Genes (8): SIRT4, SIRT2, SIRT1, HDAC11, SIRT6, SIRT3, SIRT5, SIRT7
